Paper: PMC5776756
Gene lists read by software from the paper's tables and supplementary files (Rummagene). Names were converted to human gene symbols, whatever the organism studied; row order is not kept.

Column: NIHMS925370-supplement-S4_xlsx.xlsx-genome-wide-gene_name
Genes (79): AAAS AARSD1 ABCC12 ACAT2 AHCY AKR7A2 AKR7A3 ALDH3B2 ANKRD65 ARB2A ARFGEF3 C4orf17 C8orf58 CEP295 CHSY3 COG2 COL25A1 COL6A6 COXFA4 CSRNP3 DUSP18 ECHDC1 EDEM1 EMP3 EPHB6 EPM2A EXT1 F2RL3 FYB2 GHDC GOLT1A GPR150 HAPLN3 HHLA2 HOXA5 ISG15 ITGB4 LIPJ LSMEM2 MAP2K2 MPST MSTN MTLN MYO16 NAA20 NGFR NSUN4 NUDT1 NUP133 ODAD2 PAPOLA PARP10 PDCD5 POPDC3 PPIG PSME1 QRSL1 QSOX2 RANBP17 RLIG1 RMDN3 RPL3 RUBCNL SELENON SLC16A11 SLC16A7 SLC41A1 SMURF1 SNRPB SPHKAP SYNM TEK TEX22 TM2D3 TMEM253 TOP1MT USP40 VTI1B ZNF276

Column: NIHMS925370-supplement-S4_xlsx.xlsx-LD-pruned-gene_name
Genes (40): AARSD1 ACAT2 ALDH3B2 ARFGEF3 ARMC5 AVL9 BOC C4orf17 CEP295 COL25A1 COL7A1 CTNS ECHDC1 ENGASE FBXO24 GHDC GINM1 GPR150 HHLA2 IFT46 ITGB4 LMBRD1 LRRIQ1 MTLN NAA20 NIPA1 NUDT1 NUDT13 PACS1 PCYT2 PDCD5 PPP1R12A PPP1R13L RMDN3 RNASEH2B RUNDC3A SLC66A3 TMEM253 TUB ZNF248

Column: NIHMS925370-supplement-S4_xlsx.xlsx-cis-eQTL-gene_name
Genes (29): AARSD1 ARFGEF3 DUSP18 FHAD1 GOLT1A GTF2H1 LIFR MAP2K1 MIEF2 MRPL53 MSTN NTNG1 PAQR7 PARP10 PDCD2 PSME1 QSOX2 RBM5 RNF39 RPL3 S100A1 SDR39U1 SRP72 STX3 TAP1 TMEM253 ZNF154 ZNF500 ZNF671

Column: NIHMS925370-supplement-S4_xlsx.xlsx-Complex_trait-associated-gene_name
Genes (19): ARFGEF3 ATL1 CCNP CPT1A GTF3C5 HDGFL1 ISOC1 MSTN MTHFR MYOT NTN4 PARP10 PGBD5 PSMA3 PSME1 RUNDC3A SPMAP2L TMEM253 TSGA10

Column: NIHMS925370-supplement-S4_xlsx.xlsx-gene-level_FDR-gene_name
Genes (41): AARSD1 ACAT2 ALDH3B2 ANKRD65 ARFGEF3 ATP6V0B C4orf17 C8orf58 CEP295 COG2 COL25A1 COL6A6 COX7A2 COXFA4 DUSP18 ECHDC1 EXT1 F2RL3 GOLGB1 GOLT1A HHLA2 KDM6B MSTN MTLN NAA20 NSUN4 NUDT1 PARP10 PDCD5 POPDC3 PSME1 QSOX2 RLIG1 RMDN3 RPL3 SELENON SLC16A7 TEK TMEM253 TOP1MT USP40
